Paper: PMC5481202
Source: Rummagene, which extracts columns of genes from supplementary tables. Genes are given as human symbols even where the study used another organism, and not in the table's order.

Column: v1.xml-Table_2-Gene
Genes (11): SPEN, MACF1, HUWE1, TP53, FOXA1, TBX3, DCHS2, ARID1A, PIK3CA, CDH1, CTCF

Column: v1.xml-Table_3-Gene
Genes (10): DCHS2, PIK3CA, CTCF, TBX3, TP53, MACF1, CDH1, SVEP1, FOXA1, HUWE1

Column: v1.xml-Table_4-Selected_genes_mapping_to_the_region
Genes (15): MACF1, AKT3, SPTA1, PCNX2, IRS1, APOBEC4, DEPTOR, PRKD1, CACNA1E, MDM2, PARP1, ERBB4, CDK4, FMN2, KMT2D

Column: v1.xml-Table_5-Gene
Genes (11): CTCF, ARID1A, PIK3CA, ANK3, NEB, FOXA1, SPEN, SRCAP, CDH6, TP53, AKT1
